Paper: PMC7672058
Gene lists read by software from the paper's tables and supplementary files (Rummagene). Names were converted to human gene symbols, whatever the organism studied; row order is not kept.

Column: 41598_2020_74594_MOESM2_ESM.xlsx-Sheet1-Unnamed_1
Caption: The primer sets used are listed in Supplementary Table **S1**  Supplementary Table S1
Genes (11): ACTB, CTSB, CTSK, CTSL, IL6, MMP1, MMP12, MMP2, MMP9, PTGS2, TNF
